Paper: PMC4088923
Gene lists read by software from the paper's tables and supplementary files (Rummagene). Names were converted to human gene symbols, whatever the organism studied; row order is not kept.

Column: fendo-05-00109.nxml--Genes
Caption: have been described in relations to KS and/or normosmic IHH (nIHH) (Tables 1 and **2**)  Genes, genes product, function, and phenotypes associated to congenital hypogonadism hipogonadotropic with anosmia/hyposmia (KS, Kallmann syndrome)KAL-1 (KS-1)FGF8 (KS-6)FGFR1 (KS-2)FGF 17FLRT3DUSP6IL17RDSPRY4CHD7 (KS-5)SEMA3APROK2 (KS-3)PROKR2 (KS-4)NELFWDR11HS6ST1
Genes (8): DUSP6 FLRT3 HS6ST1 IL17RD NSMF SEMA3A SPRY4 WDR11
